Paper: PMC11048809
Gene lists read by software from the paper's tables and supplementary files (Rummagene). Names were converted to human gene symbols, whatever the organism studied; row order is not kept.

Column: gels-10-00239.nxml-Table_1-Formula
Genes (10): ATP5PF, F10, F11, F12, F2, F3, F5, F7, F8, F9
